Source: Rummagene, which extracts columns of genes from supplementary tables. Genes are given as human symbols even where the study used another organism, and not in the table's order.

Genes (7): ABCC8, CACNA1S, CHRM1, CHRM4, DRD2, NR3C1, PTGS1
Column: ijms-25-09576.nxml-Table_2-Unnamed_3

Genes (8): ADRA1D, ADRA2B, GABRA4, GABRB1, GABRG2, GRIN2A, HTR2A, TAB1
Column: ijms-25-09576.nxml-Table_3-Unnamed_3

Paper: PMC11394968
